Paper: PMC10960850
Source: Rummagene, which extracts columns of genes from supplementary tables. Genes are given as human symbols even where the study used another organism, and not in the table's order.

Column: 41467_2024_45977_MOESM4_ESM.xlsx-human_DETs-Unnamed_2
Genes (480): AARS1 ABCB4 ABLIM1 ACAD11 ACSL4 ACTG1 ADAR ADGRG1 ADNP AHDC1 AKAP12 AKAP8 AMZ2 ANKRD13C ANKRD13D AP1M1 AP2A2 AP3D1 ARFGAP2 ARHGAP32 ARHGDIA ARID5A ARK2N ARL6IP4 ARMC10 ARMC8 ARPP19 ARRDC2 ASB13 ASH1L ATF4 ATP11A ATP1A1 ATP5MK ATP5PF AUTS2 BBS2 BCL10 BCL3 BCL7B BCL9 BICRAL BIN1 BNIP2 BRCA2 BRMS1 BRPF3 BSG BUD13 BZW1 C18orf54 C2CD3 C9orf78 CACNA2D4 CALCOCO1 CALR CAMK2D CARD8 CARHSP1 CARMIL2 CBLB CCAR2 CCDC117 CCDC12 CCDC66 CCL3 CCL4 CCNL2 CCNY CD22 CD37 CD44 CD69 CDK11B CDK16 CDK5RAP2 CENPC CENPH CEP170 CEP295 CEP97 CETN3 CHD2 CHD4 CKAP2 CLEC16A CLTC COPB2 COPS5 CPEB4 CRTC1 CSNK1A1 CSNK1G3 CSNK2A1 CTNND1 CTSA CUL1 CYFIP2 CYRIB DCTN6 DDX21 DDX39A DDX3X DDX5 DDX51 DEF8 DEFA4 DEK DEPDC5 DLG1 DNAJC7 DPP7 DUS3L DUSP10 EBAG9 EEF1D EIF1 EIF3CL EIF4A1 EIF4E2 EIF5 EIF5A ELAC2 ELOC EMD ENAH ENY2 EP400 EPB41 EPHB6 EPHX1 EPN2 ERCC6L2 ERP44 EXTL3 EZH1 FAM120A FANCB FBXO11 FBXW7 FCGR2B FFAR1 FGF2 FGFRL1 FILIP1L FKBP15 FLNA FMNL1 FOSB FOXK2 FTH1 FXR1 G3BP1 GALNT6 GARS1 GCC2 GCSAML GMNN GMPPA GMPPB GOLGA8A GORASP1 GOSR1 GPM6A GRB2 GTF3C2 HAUS3 HBP1 HDAC6 HDC HEATR5A HECTD1 HEMK1 HERC4 HIVEP1 HIVEP3 HLA-A HLA-B HLA-E HMGB2 HNRNPA2B1 HNRNPK HNRNPU HSD17B4 HSP90AA1 HSP90B1 ICOSLG IFNAR1 IGF2R IMPDH1 ING5 INPP5B INSR IQCE IQGAP1 IRF1 IRF2 ITGAX ITGB1 ITGB8 JCHAIN JOSD1 JUN JUNB JUND KCNIP2 KCTD7 KDM5C KIF5C KLRC4-KLRK1 KPNA2 KRI1 L1CAM LAIR1 LAMB1 LAPTM5 LENG8 LRBA LRCH3 LRRC39 LST1 MACF1 MACROH2A1 MAP1B MAP3K5 MAP3K7 MAP4K4 MAPRE2 MAT2B MBLAC2 MBNL1 MCL1 MED16 MED17 MED19 MEGF8 MEN1 METAP2 METTL23 METTL5 MLF2 MLLT10 MOXD1 MPHOSPH9 MRI1 MRPL55 MRPS5 MS4A2 MS4A3 MSN MTCH1 MTRR MYO18A MYO5A MYO9B NAA10 NAE1 NAP1L1 NAPG NCALD NCOR2 NDUFB9 NDUFS2 NECAP1 NFE2 NFIC NFKB1 NFKB2 NFYC NLRP3 NPIPB13 NPR2 NPRL2 NR1H2 NSFL1C NT5C NT5C2 NUDT4 NUP62 NUP98 OCRL ODF2L ORAI2 OSBPL10 OSGEPL1 PABPC1 PAICS PAQR3 PARP10 PARP14 PARP9 PBRM1 PCBP2 PDIA3 PER1 PET100 PFKP PHF1 PHF6 PIGV PIK3R1 PLCB1 PLEKHH2 PLIN2 PMPCB PMS2 POLG POP4 POT1 PPP2CA PPP6R3 PRDM2 PREPL PRIM2 PRR3 PRRC2B PRX PSIP1 PSMA5 PSMA8 PTGS2 PTK2B PTP4A2 PTPA PTS PUM2 RAB21 RAB5A RAD51AP1 RAF1 RASGRP1 RB1CC1 RC3H1 RELA REST RIF1 RNF103 RNF14 RNF38 RNH1 RPL11 RPL14 RPL15 RPL26 RPL27A RPL30 RPL6 RPL8 RPLP0 RPS3 SAFB SAMD9L SART3 SBDS SELENOK SEPTIN9 SGK3 SH2B1 SH2D3C SH3BP2 SHMT2 SIN3A SIRAL2 SIRT5 SKIL SLAMF7 SLC25A3 SLC25A35 SLC2A11 SLC2A4RG SLC30A10 SLC33A1 SLC35A2 SLC35H1 SLC8A1 SLC9A7 SMARCAL1 SMARCD2 SMARCE1 SMC3 SMG1 SMIM7 SMNDC1 SNRPC SNX21 SPATA2 SPIN2B SPSB3 SQSTM1 SRPRA SRRM2 STAG1 STAT2 STN1 STXBP5 STYX SUSD3 SYNE2 SYNJ2 SYT1 TAF1D TAMALIN TAMM41 TANK TASOR2 TAX1BP1 TBCEL TBK1 TCTN3 TERF1 TET2 TFE3 THOC6 THUMPD1 TIA1 TIAL1 TINF2 TLE5 TLR10 TMEM80 TNRC6B TNS3 TOGARAM1 TP53INP2 TPP1 TRA2B TRABD TRIAP1 TRIM8 TRPS1 TRPT1 TSPYL1 TSPYL2 TYSND1 UBA1 UBA5 UBALD2 UBAP2 UBE2D3 UBE2I UFSP2 UHMK1 USP11 USP25 USP38 USP39 USP40 USP9X UTP4 VARS2 VIPR1 WASHC4 WDR1 WDR74 WIPF1 WNK1 XPO1 YKT6 YLPM1 YTHDF2 YTHDF3 YWHAQ YWHAZ ZBTB21 ZC3H14 ZEB2 ZFAND5 ZFP37 ZHX3 ZMYM1 ZNF207 ZNF25 ZNF274 ZNF32 ZNF419 ZNF577 ZNF638 ZNF655 ZNF667 ZNF827
